Gene lists read by software from the paper's tables and supplementary files (Rummagene). Names were converted to human gene symbols, whatever the organism studied; row order is not kept.

Genes (8): APOBEC3A, APOBEC3B, APOBEC3C, APOBEC3D, APOBEC3F, APOBEC3G, APOBEC3H, GAPDH
Column: Table_1.DOCX-2-TARGET
Caption: polymerase (New England Biolabs, Whitby, Canada). HBV FG P1 and P2 primers for amplification (**Supplementary Table S1**)  Click here for additional data file

Paper: PMC7372132
